Paper: PMC5132233
Gene lists read by software from the paper's tables and supplementary files (Rummagene). Names were converted to human gene symbols, whatever the organism studied; row order is not kept.

Column: pone.0167599.s008.xlsx-Tabelle1-S3_Table_Amplified_genes_in_cell_line_U-2946
Caption: (6n) (Fig 1N) and 17p11.2 (4n-10n) (Fig 1O). The amplified genes are listed in **S3 Table**  Amplified genes in cell line U-2946.Amplified genes on 1q21.3 are listed from centromere to telomere, genes on 17p11.2 from telomere to centromere. Bold: strongly expressed genes as assessed by expression array analysis.(XLSX)  Click here for additional data file
Genes (22): TARS2, AKAP10, MFAP4, SLC47A1, USP22, DHRS7B, MAP2K3, ULK2, ENSA, ADAMTSL4, SPECC1, MCL1, NATD1, ALDH3A2, KCNJ12, TMEM11, GOLPH3L, CDRT15L2, ALDH3A1, ECM1, LGALS9B, RNF112

Column: pone.0167599.s007.xlsx-Tabelle1-Unnamed_2
Caption: High density genomic array analyses revealed that 6/7 underexpressed genes mapped to haploid regions (**S2 Table**)  46 top outliers in U-2946 vs. 55 B-lymphoma cell lines.Outliers are listed according to chromosomal position. Note the perfect correlation between genomic imbalances and expression in cell line U-2946, 6/6 hemiploid genes (black and bold) being repressed, 5/5 amplified genes (red and bold) being overexpressed. Up, higher than average; down, lower than average.(XLSX)  Click here for additional data file
Genes (41): RBM20, SYNM, EFNA5, SCN3A, TMEM11, C9, TRPC4, HSF5, GPRASP1, BEST3, SOX11, ADAMTS17, PNMA8A, ULK2, MYLK, MGARP, PSMB3, ZBTB12, PYGO1, RFC5, GALNT18, IGFBP2, VPS25, MEIOC, CCDC152, ZAP70, KLRF1, USP22, ENSA, DENND4C, DAZL, PSMC3IP, NAALADL1, CPM, TMEM121, CORO2B, NAP1L3, ARL15, DNTT, DRC11, TUBG1
